Paper: PMC6451309 (part 1 of 4)
Source: Rummagene, which extracts columns of genes from supplementary tables. Genes are given as human symbols even where the study used another organism, and not in the table's order.

Column: 12885_2019_5537_MOESM2_ESM.xlsx-MYC_BL_vs_DLBCLpos-X; 12885_2019_5537_MOESM2_ESM.xlsx-MYC_BL_vs_DLBCLpos-ensembl_gene_id
Caption: Detailed results of the bioinformatics analyses are available in Additional file **2**  File S2. ChIP-Seq data of differentially bound MYC and H3K4 target genes derived from comparison of BL vs. DLBCL, BL vs. DLBCLneg, DLBCLneg vs. DLBCLpos and BL vs. DLBCLpos. (XLSX 1673 kb)
Genes (90): MECOM, CHRAC1, ARHGEF39, FGFR1, ANKS1B, C3orf62, PRXL2C, BMPR1B, SHISA3, VCAN, TTC38, ZNF540, ZNF518B, ZNF234, OXLD1, TEAD4, THNSL1, ZNF615, LTC4S, HSF5, CELSR1, CDK20, FUCA2, CAPN12, LGALS1, KDM5C, ST7L, CLMB, CBR1, KCNN4, GTF2IRD1, HSD17B10, PCOLCE2, TNFSF14, PAPLN, LRRC8B, GP5, LRP2, BCL2L10, APOL6, TNFSF10, MMP24, SELP, ANXA9, EVI2B, CPO, ACKR3, IFT38, CLEC11A, RIPK3, DGKG, HHAT, NACC2, LAMP3, RAB33A, DUSP6, ARHGAP10, GPR88, SLC35G2, FERMT1, ZNF630, ADAMTS17, SHANK1, ELMOD1, SBNO2, DYNLL2, IRAK3, HERC5, SETD9, PIWIL4, PLCB2, CRACD, ACOT9, GPM6B, CCSER1, FUT4, PLD5, FARP1, KCNK13, SPIN3, FHL1, HS3ST3B1, LTK, H2BC9, COMP, ZC3HAV1L, HMX2, ZSWIM6, SHISA7, FNDC10

Column: 12885_2019_5537_MOESM2_ESM.xlsx-MYC_BL_vs_DLBCLpos-external_gene_name
Genes (92): MMP24, GTF2IRD1, SBNO2, TNFSF10, ZNF234, LAMP3, CCSER1, ZNF540, CDK20, TTC38, GPM6B, SHANK1, ZNF615, CBR1, BCL2L10, FERMT1, LRRC8B, FUCA2, CRACD, ZNRF3, CPO, NACC2, CLMB, VCAN, PLD5, HSD17B10, CELSR1, FGFR1, FUT4, PCOLCE2, HMX2, LRP2, SLC35G2, KCNK13, BMPR1B, PLCB2, KCNN4, IRAK3, ZNF630, GPR88, ARHGEF39, HSF5, ZSWIM6, ACOT9, ARHGAP10, DDX3Y, ELMOD1, DYNLL2, TEAD4, ANXA9, KDM5C, RAB33A, SETD9, IFT38, HHAT, FNDC10, FHL1, ST7L, CLEC11A, LGALS1, CHRAC1, ADAMTS17, SPIN3, APOL6, PAPLN, COMP, HS3ST3B1, ANKS1B, PRXL2C, SHISA3, DUSP6, THNSL1, C3orf62, LTC4S, PIWIL4, SELP, RIPK3, FARP1, EVI2B, ZNF518B, HERC5, OXLD1, LTK, TNFSF14, SHISA7, MECOM, DGKG, H2BC9, GP5, CAPN12, ACKR3, ZC3HAV1L

Column: 12885_2019_5537_MOESM2_ESM.xlsx-H3K4_BL_vs_DLBCL-X
Genes (1687): FMN1, DRC5, GEM, SP9, ANGPTL6, DMRT2, PLAAT4, ANK3, METTL24, GP5, SLIT2, ZNF773, RNF157, FAM181B, LPAR3, AK5, HDAC9, CYP1A1, CHI3L2, MN1, PHETA2, FN3K, NCF2, ZNF620, LAMB1, NCF1, MOGAT1, CHST3, NT5E, DDAH1, ZNF285, LOC441239, PLCB2, IRF6, RSPO3, EVC2, PKIG, ARX, RAG2, KCNJ8, ZNF789, FIGNL2, SAMD4A, SLC7A1, SLC16A5, GRID2, MIOX, SLC25A13, DCHS2, SYT2, ZNF444, SEMA7A, NFKB2, BCKDK, SCX, IMPACT, VAX2, CAMK2N2, FUCA2, ACAP1, MTUS2, S100A6, PPP2R5D, UBE2QL1, OVOL3, CDH22, HHIPL1, FCHO1, ZNF174, GMPR, GSX2, H3C6, FOXQ1, ZFP37, PMAIP1, MCPH1, ATN1, FAM43B, KIRREL2, COL23A1, FAM90A1, C1QTNF4, PNPLA5, SLC1A3, SAMD5, TCEAL9, COL6A1, RAB31, STON2, ANKDD1B, NRGN, ADORA2B, STAT4, PSD2, TCEA3, MMP24, CCDC73, ADAM11, COL9A3, CGNL1, FOXP2, SLC22A16, CCDC120, CLIC3, GSC2, DOK3, TSHZ2, PPTC7, MRAS, TLR7, TMEM92, AIF1L, PDZD9, SLC9C2, EPHA7, GLUL, DSG2, P2RX1, MDK, SH3GL2, ACTN2, OLFML2B, SMARCA1, TEAD1, R3HCC1L, SYPL2, ERVH48-1, USP22, CLSTN2, APOBEC3G, EPSTI1, GNAI1, HSPB1, ZNF300, FAIM2, CKMT2, LAMC3, GREM2, GOLM1, KIF26B, PTGR1, MMP7, CASR, SYTL3, TBC1D30, EPHA10, RNF43, SEMA3G, CEL, RLN2, ZNF74, GPC5, HTATIP2, DTX3, GAB2, WASF2, FERMT2, FBLN7, ANTXR1, FAM110A, PPAN-P2RY11, BEX4, B3GALT2, TEX48, GDF6, CH25H, CASZ1, NHLRC1, SMC1B, FOXI3, SPTSSB, PRSS35, PARD3B, ADRA1B, GPRC5A, MERTK, SQOR, TUBB4A, PCSK5, IRAK3, TAS1R3, KCNK12, NOTO, B4GALNT1, NPTXR, UBXN2A, RAET1G, MRGPRX4, SLC22A17, KLRC3, IQSEC2, SPTLC3, ANKRD24, CADPS2, DIRAS1, UCN, SLAMF7, PSTPIP2, DAND5, ARMCX4, PLEKHG3, STAC2, CYP2J2, ELL3, EPHB3, TSG101, IL13, ANKRD60, SLC35D2, CTTNBP2, BCOR, SLC38A11, ZNF540, CYS1, FAM177B, C11orf91, FBLIM1, EFHC2, SELPLG, HOXB5, TMC7, PAQR8, ADCY1, CIART, PABPC4, KLHL32, FSTL5, CENPM, GAPT, FES, ARSD, ADD2, ZNF532, NFATC2, SELENOV, SIGIRR, WIPF3, SLC7A3, TYW3, DGKG, STMN3, HTR2B, MYF6, RIPPLY3, PLEKHH2, NPR1, SOX9, LAT, PTPRK, TFAP2A, P2RY11, NLGN1, BMX, THBS1, CREG2, SYN3, IRGM, ANKRD63, ARHGEF11, GASK1A, ANP32B, MMP14, MAMLD1, KLF8, ACOT4, ANGPT2, H2BC21, RHOD, RHCG, NPTX1, C6orf141, VSX2, PRKG1, EFNB3, TBXT, KIF5C, KDM6B, P2RY2, MET, TTC28, DISC1, METTL27, NCAM2, SMIM5, ZNF391, FRMD5, GNMT, LDB3, SPEF2, SHISA9, ARMCX2, BPNT1, GAD2, SLC38A3, PKDCC, TMEM178B, ADRA2A, HAP1, RMI1, CREB5, PCDHB7, ARHGEF28, NINJ2, CHRND, ECT2L, SHISAL2B, IHH, BEGAIN, DACT1, NUP160, GPR156, SERPINH1, GADL1, PHF19, ARRB1, PTPRM, TMEM158, CD52, FCER2, ETNPPL, DDX11, HMX3, GAL3ST3, THRB, CTNNA3, NPB, THAP10, DENND5A, LY9, NKX3-1, TCEAL1, CCDC141, OXT, FNDC10, CHRNB1, ENPP7, TPRN, FOXE3, TLE6, NDUFAF4, CILP2, FLNC, PARD6G, AHNAK2, SRC, C5orf47, ZNF154, TIE1, CACNA1D, KLHL35, DERL3, IGFBP3, KANK2, PLEK2, TMPRSS9, ZNF318, TOX3, LOC124904411, NGB, SERPINE2, CCNA1, TREML2, ECHDC2, FAM131B, CCDC149, MYBPC2, STAT5A, RELB, CA7, DUSP23, SUGP2, ALYREF, KCNG1, TAMALIN, DZIP1L, TCEAL3, COL11A2, FUT4, SGMS2, AQP5, ELOA2, PLPPR2, PROK2, GLB1L3, EBF4, TUBB6, RGS9, LHX9, ANKUB1, ARFGEF3, VGLL3, TSPAN12, DNER, AASS, MDFI, EVA1C, ANGPT1, FGF16, LTBP4, FOXE1, RTKN, FBP1, ARAP3, EPHX2, USP44, CCR6, NPFFR1, EPHA6, ANKAR, TMEM59L, CFAP91, VWA7, FNDC4, INPP4B, SLC6A20, NID2, NKAIN1, GPHN, BCAM, PLEKHA4, RTN1, BHLHE23, LARGE2, SLC45A1, MRPL34, RRAD, SULT1A2, CHST1, SLC6A4, PPM1M, GPHRA, ST6GALNAC2, DIRAS2, GPR150, TGFA, PCDH17, SLC49A3, HOXD13, RAB11FIP4, L3MBTL1, TMEM98, KRTCAP3, PRR36, PTPN7, PLEKHA5, SAXO3, NCAM1, SLC27A6, COLGALT2, CYP2R1, OGDHL, ADGRD2, ANKRD18B, ANXA3, KCNK13, SOX13, KNDC1, MYL3, FAXC, CALB2, TOGARAM2, DEPDC7, NXPH3, KIAA1549L, DDX39A, GALNT18, ZNF689, TMBIM1, SEZ6L, PEX5L, FOXO3, XDH, MYBPH, CACHD1, ASMTL, CHST9, CHRNE, SH2D3C, TMEM244, VWA5A, ISM1, KIRREL1, GIMAP5, COBL, RNF39, CHGA, B3GNT5, CREB3L1, KCNS1, PLPP4, SPIN3, DZIP1, WIF1, MAP3K15, RASGRP4, WIPF1, ADAMTS3, PDE1B, CRPPA, FNDC5, MT1F, AK1, CCDC178, PRRG4, LARP6, LRRC24, CACNA2D2, SOX12, TWIST1, CBFA2T3, ODAD2, MT1M, CAV1, OBSL1, FKBP9, LIN28B, RCSD1, GM2A, EFCAB12, SEMA3D, GP1BB, HSPA12A, ME1, GLRX, GJB6, TPM1, URI1, TMEM185B, ADAMTS2, ZNF595, PPP2R1B, SLC9A2, EBF3, KL, TTC38, POU3F3, STX1B, FUT7, ITGA9, RBM20, C1QTNF2, MB21D2, ZNF329, SFRP5, FSBP, LCK, MAFA, AMOTL2, LAIR1, ANKRD45, NTF3, C2orf72, RELN, GRTP1, SEPTIN5, LTK, MYL11, CDO1, SDK2, NID1, FRZB, ZNF232, BEX2, VPS72, MATCAP1, GPR88, LRP2, ID1, ADCY5, RSPH9, PLCE1, NOTUM, AKR1B15, HBM, H2BC18, TTC39A, CALHM1, ZKSCAN7, DMTN, POMGNT2, CFAP221, TOM1L1, NMU, LOC124906010, MATN2, IGDCC4, SRGN, GGT6, EPHX4, DBNDD2, NADK, PPP2R3A, NKAPL, ALPK3, SLC43A1, MCMDC2, CLIC6, NRCAM, HCN1, CCL25, CDK20, TBR1, KCNN2, PRR18, JAK3, NBPF15, CYP27C1, PPP1R3G, PNMA8C, JPH2, CD22, FRAS1, TBC1D10C, CDC42BPB, GAP43, ADAMTS8, ADRB1, KRT18, RCN3, CCDC177, DUSP9, DNAI3, IL15, C12orf42, BOC, SNPH, NXPH4, BCL2L10, ACOT12, UBALD2, FIGLA, PCDHGB5, CGREF1, TMEM191B, RASGRP2, RAB33A, ARHGEF25, DACH1, BEST3, CYB561, SPRY2, SCARB1, NTS, SLC7A8, CERS6, NOG, ZNF292, GSPT2, WNK2, MITF, SCN3A, GPR183, GRIN2B, CSF1, COL1A2, DLG3, FOXRED2, ODAPH, IFI44, MAMSTR, NAP1L5, ZNF492, SMTNL2, ZNF234, PLXDC2, SPATA6L, RIN1, RPS11, GLI2, NINL, PCDHB12, FGFR1, HBS1L, SLC48A1, GPR82, LYPD6, FPR2, NEGR1, VWC2, PLPP7, NCKAP1, ZNF610, RGS7, SYTL1, HOXC8, ME3, SPINK2, IFIT3, MUC20, ALDH4A1, AOX1, SERP2, HMSD, DPYSL5, RCN1, ARGLU1, USP40, BMPER, BTBD19, FXYD3, SCN5A, NEXMIF, REXO4, PROM1, PPFIA2, ACVR1C, EMILIN3, CLIP3, CYP2W1, EVI2B, DLEC1, CSMD3, THNSL1, MEIS3, KIF5A, TMEM181, GPR15LG, SLCO4C1, IL22RA1, ZNF334, PGCKA1, HPS1, LZTS3, ERICH3, ST3GAL4, FBXO47, GPR132, OSR1, NCS1, ALDOC, ZNF32, POLE, QSOX2, ADGRE5, FERMT1, TMEM62, RTP4, RBP7, IFI30, HNRNPF, AKR7A3, NLRP11, NOD1, PTGER1, ARMH1, FOXH1, NKX3-2, ZSCAN23, PDLIM4, ZNF221, FBXW4, GAREM2, BMP2, LST1, CDH4, MAL, FARP2, EPHX3, HSF4, SHC4, STX11, GSC, ZNF311, DSCAML1, SLC16A4, LRP1B, LHX2, OCLN, DCDC2, MOB3B, PDGFB, PNOC, RRP7A, PTK7, UTRN, SHISA7, NHERF2, ZNF697, CACNA1G, RIPPLY2, CD8A, SLFN13, ZNF205, DUSP26, PRKG2, TLL1, ZNF223, DOK4, TMEM150C, CLXN, TMEM200B, PDE8B, ZNF853, CCDC85A, TMEM130, SLC16A1, MYMX, UCP1, APCDD1, CAPN12, L3MBTL4, EFNA2, NIBAN1, SLC24A3, PHLDB1, EHHADH, TTC27, ATP8B1, PLK2, FTCDNL1, CRIP2, EOMES, HAND2, AQP11, PIEZO2, KIF7, HOXA7, LOC102725191, SIPA1L2, CDS1, FGD3, SLA2, ZAP70, SMIM45, NLGN3, CAVIN3, SCARA3, SMPD3, ZNF415, CITED1, HS3ST5, CDK18, ANKS1B, RNF130, EMID1, TMSB15A, CALCRL, VPS4B, FAM9B, MFAP4, GPNMB, LRAT, LRRC75B, SH2D4A, CACNA1S, CRIP3, PLEKHD1, CD302, BCAT1, GNAQ, SPSB4, PTPN3, ATP4B, DIO3, FBXL16, LPAR4, TOP1MT, PM20D1, SYT1, LVRN, TRPM4, DMRT1, CEP97, XAF1, NHLRC3, ZNF875, CASP10, COMP, MAP6, HMX2, HACD4, CNPY1, POGLUT3, HS3ST1, RNF175, LIPG, ITGA11, RAB27B, CD300A, SYCE2, CDRT4, CHRNB2, TCF7L1, PLCL1, GSG1L, ABLIM3, EID3, TMEM278, LPAR5, REEP1, TNF, AHSG, MYL9, CALCR, FBLL1, SLC35D3, CTBP2, ELMOD1, SPP1, CDH2, ZNF284, RAP1GAP, KLHL4, TRIM61, RNF220, IL2RG, SPTBN5, PCDH1, BACE1, TNFRSF8, PLEKHF1, MT1B, IGFBP2, SV2B, F5, AFAP1, TAGLN3, JAM3, PRKCH, MPP3, GNAL, HMCN1, MFSD2B, ZNF420, MID2, OTP, HOXB8, IGDCC3, ATP13A1, HAPSTR2, PRELID2, CCDC92B, PSD4, ZSWIM5, RORA, SIM1, GDF7, SUB1, ANGPTL4, GIMAP1, C9orf50, SLC39A10, PHF24, SGIP1, MAG, NATD1, MFAP2, RIMS1, GUCY1A1, MINAR1, HLF, PLD4, MRAP2, SERPINB6, TGM6, SLAMF1, SH3BP2, PSD3, CARMIL2, FBXL7, PKHD1L1, ZFP2, ZNF257, ARMC5, ANGPTL2, PRXL2C, MYO5C, ELAVL3, FECH, SLC16A2, DYNLT5, CCDC63, ARNT2, CDC42EP1, HSF5, ALX3, ITGB5, ELMO1, ZFP57, PLEKHG6, CACNG4, SGSM3, SNRNP25, SPRY3, C9, CFAP69, TRPM6, GRB14, ABCG1, NIM1K, SHANK2, FLNA, LRFN5, NT5C1A, IL18, DOCK6, MAPK4, VAMP5, ANKRD53, GUCY1A2, HOATZ, ANXA6, SRSF10, TMCC3, SLC60A1, HTR6, SIX6, ANKRD34B, CD99, PVRIG, QRSL1, ARHGAP25, CASP1, BCAN, MCOLN3, ZDHHC1, CNTFR, FAM20A, DHRS3, CTNND2, PILRA, ZNF197, LRRC4, CPNE7, CELSR1, SEC24A, KCNH6, NAIF1, ISG15, MEGF6, CA11, RTL8A, GPR25, THSD1, SMAP2, GALNT17, TPBG, RHOBTB1, LAMP3, IGFBPL1, KBTBD12, NOD2, CLEC14A, PCSK1N, NKX2-3, DIPK1B, LGMN, KITLG, SMC4, TSC22D3, CDC42EP4, SEMA5B, ZBTB16, KCTD8, EN1, RTL8C, NECAB2, C1orf115, KCNA6, CTXND1, PDE4B, ATP8B3, ZNF629, RAB20, LIMD1, RAI14, MMP25, TMT1B, STS, CHN1, DLK2, VEGFC, SHISA3, NACC2, PIR, VPREB1, STUM, RARRES2, POU3F2, RHBDL3, ZPBP2, LDLRAD3, ITGB1, C1QL3, IP6K2, ADAM23, LAMB2, SLC5A5, IL17C, PTPRQ, ZPBP, SLURP1, TNFRSF10C, NR2E1, DEAF1, FGF18, LPAR1, SYNC, FIBCD1, NDRG4, GNG2, IL13RA1, TLX2, WNT6, SHANK3, MGP, PC, SLC35F1, F3, BCLAF1, TFPI2, TEKT2, C7orf57, WNT1, NEDD4L, IFI44L, MAP4K5, TRPC3, ENTREP2, DCHS1, PCDHA8, HOXB7, SCN3B, TNFSF14, ST6GALNAC6, BCL11B, GPR135, DRD1, GPAT3, FAT4, GLS2, MMP28, PITX3, SLC35G2, COL12A1, PPP1R14A, ZNF630, MECOM, ZNF57, SLC46A2, OLIG3, KCNC1, CD44, PAPPA, GRB10, LIMCH1, HNRNPLL, LAG3, ASCL4, UBE2J1, CCDC152, SHISA8, DGKZ, OCA2, PRRT4, OSM, RBMS1, CLDN11, ZC3HAV1L, GRIN2C, CA8, NCAPD3, CDC14B, SPX, MKNK2, SLC7A2, NPAS1, AVPR2, CDHR1, PRSS12, PHLPP1, SLC25A48, SEC11C, IL2, RUMY1, WNT9A, RACGAP1, C2CD4B, C6orf132, KRTAP16-1, LCA5, ZNF124, SPATA18, CBR1, GALR3, HNF4G, GIMAP2, TMEFF2, SLC25A43, CCDC183, BLVRA, ZFP30, HECW2, CCDC89, PDP2, SLC12A7, CRYBA2, MCC, TP53I13, C2CD4A, ELOVL4, DEPP1, FOCAD, CTXN3, ZNF680, PIF1, CALCA, TANC1, PAPLN, MACF1, RAB38, LOX, CYSRT1, ARID3C, SYNE4, CNN3, FBXW12, POMC, MYO3B, DGKI, CLMB, HOXD10, ZNF502, TSPAN2, PRDM16, CADM2, GGTA1, SPAG4, SV2A, LURAP1L, POU2AF3, ZNF233, SLFN12, ZNF462, ST3GAL6, SLC6A17, RUNX3, SCN2B, HAPLN4, ARHGAP32, PTGER3, CHST6, IFTAP, PPP1R1B, VPS37B, S1PR5, DLGAP4, NNAT, PRR5, PRRX1, GATA2, PROKR1, FGF22, PFKFB4, PITPNM3, GRIN3B, LZTS1, ATP6V0A1, LGI2, LILRA4, DYSF, CAVIN1, RAB6B, ZAR1, SUSD3, ADGRG1, TTC22, KREMEN1, MX2, KCND1, C3orf62, RBPMS2, BAZ2A, CCDC68, DPY19L2, RAB3C, SLC68A1, GNG8, ERICH5, C19orf38, DLX3, EDA2R, SH3BGRL2, ADARB2, IL12RB2, KIAA1614, DLGAP1, CD3E, CENPVL3, PTGER4, HES5, NUDT10, TAL1, DVL1, REC8, FXYD6-FXYD2, CHD5, SSH3, C2CD4D, SFRP2, TTC24, PCDHGA6, FAM163A, CHRD, RGS6, DOK1, RFX6, ALKAL1, GJA3, ESAM, LRRC53, TMEM178A, PODN, SLC10A4, SNAI2, EVC, CASP4, ALKBH8, CPXM1, TMEM235, TENT5A, IGSF9, ADAMTSL2, SCN9A, EYA1, ZC3H12C, GLB1L2, PIWIL4, AMER2, LAYN, C2CD2, BTC, RNF152, TRAM1L1, WBP2, MARK1, NKAIN2, TLCD2, SERPINE1, TRO, LYPD1, BANP, OSBP2, TTYH3, NARS1, TEN1, DLL1, PDZD4, DNAJB6, RAET1E, TENM4, TNFSF15, EDN1, CKM, KCNH4, APOBEC3F, CRHR1, RNLS, SPATS1, ADAMTSL4, UNC13D, B4GALNT4, CD14, APOL6, PCDHGA2, CST6, FHDC1, SLC1A1, NKAIN3, INSL6, HES3, ENTREP1, ASB16, FSTL1, SOWAHB, KCNQ3, ALDH1L2, CDH23, GPR37, PBX4, GSX1, PEAK3, BEX5, ETV1, HAAO, SOAT2, ISYNA1, MYRIP, APOBEC3B, HOXB9, DHH, KCNK1, PLSCR4, UST, SMIM3, ACHE, NCALD, XKRX, DNAAF11, H4C6, LRRN1, TBX21, TBC1D8B, AVPI1, IL20RA, DNAH11, TPPP3, RSPH4A, BNC2, ST8SIA6, CYP26C1, ZNF433, GALM, SPA17, LINGO1, NLRP3, ADGRG6, RAB17, PANK1, NEURL3, OSBPL10, P2RY13, SPNS3, BMAL1, GXYLT2, PRR15L, CNMD, TSPAN14, DLX5, EXOC1L, RNASET2, NSMCE3, ENO1, ATP12A, ACTL8, ASTN2, ITM2C, TNFRSF11B, MCF2L, GBP4, PLA2G4A, IL2RB, TSPAN11, DLX6, HELZ2, EXPH5, IRAG2, GBP1, TBX1, EPHA8, RIMS4, DMRT3, NRG2, KIAA1671, QNG1, BICC1, FHOD3, TEX19, DENND3, FOXA3, UBASH3B, CCDC160, KCNQ4, FGF8, HS3ST4, ENTPD3, GLT1D1, TEAD4, PCDHGB3, CLSTN1, ZNF358, FARP1, CYP26B1, RANBP3L, TOR4A, VXN, THSD7B, DMRTA1, TUB, CEMIP, CDR2L, PRRX2, ARHGAP6, GRM8, RAI2, CXCL2, GADD45G, ZNF518B, CGB7, FAM50B, MAPK1, SPINK9, COL27A1, SERPINA11, NIPAL4, HTRA3, ETNK2, CADPS, SRRD, COL8A2, CRK, LANCL3, SETD7, NPAS3, PTPRZ1, THPO, ARHGAP10, ADAP1, MTSS2, CDKL2, WDFY3, GRAMD2A, ATP8A2, ALDH18A1, PRDM5, TGIF1, GJB3, HOXA5, RWDD1, SH3PXD2A, QPCT, KDELR3, GAS2L1, ZNF880, INA, ZNF365, PTPN21, CTHRC1, CAP2, CCDC87, IKZF4, MATN3, GPX3, LMO1, GSTM1, C3AR1, PERP, APOC1, LSM7, KLHL34, COMMD7, DDO, GNG4, SLC4A4, TMEM74B, CSGALNACT1, SCUBE3, C3orf38, PCDHB13, MSRB3, LGR5, GNG13, H2BC6, ADAT3, SLC16A11, INAVA, GPR18, ADGRL1, EFNA1, KCNB2, VAV1, COL6A2, SPOCD1, CCNI2, GPR62, PPP1R3C, HTRA4, UPF2, LEFTY2, CCSER1, RTL6, DUSP4, KCNT2, C20orf96, FLT4, KCND2, VWDE, CNTNAP4, MAGI1, TRIM59, NCCRP1, SYT5, CELF3, INHBB, PTGER2, HERC5, CSPG5, MC4R, PTPRE, CNGB3, BAHCC1, LRRN3, OR2AK2, NUAK1, MSX1, CLEC11A, TTLL11, TTLL8, VWA1, BAIAP2L1, CFAP300, TMOD1, FMNL2, SALL2, ABCC8, HPN, TMEM240, PDGFRA, NRP2, NAPSA, HEPACAM2, MCTP1, EMILIN2, SLC26A8, LIPC, TERT, TTLL6, MYO5B, GPC2, H3C13, CXCL3, ADRB2, CMBL, FZD2, TTPA, CRACDL, RAX, SDC4, C1QTNF1, WNK4, IGSF3, ARSG, CACNA2D3, COL2A1, HS3ST3A1, HDAC1, LGALS9, ASAP1, NACAD, HPSE2, PALM3, IGF2BP2, VNN1, TNFRSF11A, F13A1, SDC2, ETV5, VCAN, GRAP2, THNSL2, GSTM3, ITM2A, IFITM2, HECA, C1QTNF5, CDC42BPA, PCDHGA9, CHSY3, PLA2G7, BIN1, ANK1, EVPL, HORMAD2, RFX8, PCDHGB7, GALNT6, GPM6B, TNIP3, RAD21L1, RGMA, FBLN5, ZNF418, PSMG4, UACA, FGF5, DND1, TMEM221, NOVA2, TRIM36, RGS4, DTNA, KCNJ11, LZTR1, IFRD1, ATOH1, GPR162, PCOLCE2

Column: 12885_2019_5537_MOESM2_ESM.xlsx-H3K4_BL_vs_DLBCL-ensembl_gene_id
Genes (1691): AHSG, FUCA2, DEPP1, FOXO3, PCDHGA2, CRPPA, FXYD6-FXYD2, ADAMTSL2, TMEM62, SV2A, C2orf72, IL13, PIF1, ZNF358, LAT, IFTAP, COL12A1, RHOBTB1, RAB11FIP4, ANKRD63, DNAI3, NLGN1, FUT7, BAZ2A, KCNK13, PAPLN, FGF5, CNPY1, EMID1, SELENOV, CGREF1, NCF1, POMC, ACVR1C, ASTN2, ARRB1, TMCC3, TBC1D10C, TMEM244, CSGALNACT1, GDF7, PRKG1, CMBL, PBX4, C19orf38, FBXL16, SOX12, TNFRSF10C, TENM4, LDB3, SEMA5B, ITGB1, NPAS3, ME1, TFPI2, COL11A2, DERL3, ZFP57, ANKRD34B, FBXW12, RIMS1, B4GALNT1, LHX2, ANKRD60, C1QL3, NPTX1, TNFRSF11A, CSF1, CCL25, AHNAK2, SEC24A, SUB1, EXOC1L, GSPT2, TLR7, NCAM1, ZNF197, SPSB4, MRAS, SYNE4, BCKDK, ITGB5, TMBIM1, MAG, KIRREL2, CHSY3, ADAMTSL4, REXO4, FGF22, CREB3L1, KCNK1, PNPLA5, CA11, RORA, TBX1, EFNA2, RNLS, PLCB2, SLA2, HOXD13, FRZB, SPRY2, RTL6, RTL8C, NEURL3, RANBP3L, STAC2, SLC25A13, ALDH1L2, ENTPD3, ABCG1, SYNC, HOXD10, MCOLN3, CCR6, CCNA1, RNF43, MID2, CALCRL, FOXH1, KCNG1, ZNF620, PLEKHF1, ARNT2, TSPAN11, OCLN, WNK2, ALYREF, GADL1, HTR6, CACNA1S, SMC4, FZD2, TTC28, OSBP2, TMEM74B, RGS7, ARHGAP25, GNMT, KCNS1, NECAB2, LZTS1, PHLPP1, NIM1K, CHRNE, CDS1, AMOTL2, OCA2, VAX2, CEMIP, MAMLD1, RWDD1, CNN3, SPAG4, RPS11, DCHS1, PHLDB1, LRAT, INSL6, SLC39A10, MCMDC2, SLC45A1, RPP25, BEX4, SNRNP25, SCN3B, QNG1, MAMSTR, TMEM59L, CRHR1, GPR132, COL9A3, TTPA, ANTXR1, KDM6B, CDK18, SLC24A3, MAL, ENTREP1, GRB10, ASCL4, BEX5, DUSP9, EPHA8, ELMOD1, RHBDL3, SMAP2, MT1B, C1QTNF4, PAQR8, NLRP11, PFKFB4, ANKUB1, LCK, C11orf91, CALCA, HS3ST3B1, SCN5A, PROM1, MUC20, CD22, NKX3-2, KCNT2, AASS, PRKG2, TP73, KCND2, PLPP7, KITLG, TAGLN3, RBPMS2, CKM, DRD1, GNAQ, TAMALIN, SAMD5, ACHE, GSTM3, CCDC89, PTPN21, ERICH5, CDR2L, ID1, DIRAS1, CCSER1, PRKCH, MGP, HOXB7, TEAD1, VNN1, S100A6, CCDC152, CH25H, EXPH5, ADGRG6, DSG2, ODAPH, LRRC75B, TMC7, CYB561, BTC, PTGER4, ZNF300, NCS1, P2RY13, TCF7L1, VPS4B, SNPH, CFAP69, CHRNB1, ZNF318, THPO, FOXQ1, HOXA7, CDH2, ADGRE5, MAPK1, PIWIL4, GLUL, TCEAL1, TTC39A, NUDT10, MOGAT1, CD99, BEX2, SLIT2, GNG2, CALCR, ADAMTS2, NPTXR, PLCE1, C2CD4B, HACD4, ARHGAP32, CELF3, SHISAL2B, TMEM150C, PLEKHG6, RAP1GAP, SYCE2, ST3GAL6, ADAP1, DVL1, HMX2, THSD1, LTBP4, LAYN, PRDM5, RRP7A, LIMCH1, TTLL8, DZIP1, RAB20, CDC42BPA, LRRN3, C1QTNF2, GPC5, KIAA1614, CTNNA3, FAM181B, NTS, PLK2, C7orf57, SDK2, CLSTN2, SETD7, HMX3, EPHB3, RCN1, ZNF365, SPTSSB, DNER, PTGER2, MCC, TEN1, GASK1A, CCDC92B, GP5, DACT1, LAMP3, ARHGEF11, GPR82, GALNT18, HOXC8, CHRND, QRSL1, DRC5, PLEKHA5, CREG2, EPHA6, CDC42EP1, ATN1, NATD1, NFATC2, CYP2W1, THNSL2, ALDH18A1, NMU, DNAJB6, NRCAM, CAVIN3, HAP1, HTR2B, NOD2, EPHA10, FUT4, FMNL2, IRF6, POU2AF3, WNT1, EDN1, TRIM59, NEXMIF, TBC1D30, NT5C1A, DDX39A, DLK2, ZC3H12C, USP22, PTGER3, PPP1R3G, DDX11, SERPINE2, CSMD3, FAM50B, FOXE1, PEAK3, SPATA18, DBNDD2, AVPR2, TMPRSS9, HNRNPLL, HSPA12A, NAP1L5, CHRNB2, SPTBN5, CYP2J2, HNF4G, RSPH9, PERP, SLC22A16, DNAH11, NFKB2, RAB6B, NBPF15, DLGAP1, ADAM23, WNT9A, TUBB6, NACC2, CDC14B, SLC43A1, NHLRC1, IL12RB2, RAB27B, CACNA1D, RGMA, LINGO1, VSX2, FRMD5, CADPS2, RAX, LANCL3, NOVA2, KLHL35, EVPL, SPIN3, C2CD4A, FSBP, APCDD1, MAP6, RNF39, CCDC68, LPAR3, XKRX, ANKRD53, CHST1, KIF26B, C1QTNF1, CRK, SOWAHB, TUB, BCAM, ZNF234, SHANK2, C3orf62, TLL1, MN1, CHST3, DMTN, KCNK12, DNAAF11, NXPH4, TOM1L1, DUSP4, HS3ST5, CILP2, NOTUM, PLEK2, KL, RAG2, RARRES2, ZNF391, CCDC160, EVA1C, ADGRG1, NLRP3, SLC12A7, PKHD1L1, MATN2, RAET1G, KCNQ4, CENPM, FMN1, DMRT1, KNDC1, VCAN, R3HCC1L, CHGA, ANKRD45, FAM177B, TGIF1, CPXM1, FOXRED2, HAND2, ARHGEF25, ADRB2, RHCG, TSPAN14, MTUS2, CNMD, FPR2, ELMO1, PODN, SYN3, CTBP2, KRTCAP3, DUSP26, MYO3B, SFRP2, PTPN7, IGFBP2, SLC5A5, SLC38A3, EVC, HS3ST4, ANGPT1, TTLL11, REC8, JPH2, HS3ST1, POMGNT2, TOR4A, ANKRD24, WDFY3, PNMA8C, MAPK4, DOK1, ERVH48-1, CHRD, MOB3B, NHERF2, NDUFAF4, GPR37, CASP4, TMEM235, ETV5, PRRX1, ARMC5, SRSF10, SIPA1L2, CHD5, TMEM191B, HCN1, FAM43B, NOG, GRIN2C, GPHN, HPN, BCL11B, SIM1, CLXN, PRR15L, SH2D4A, RTKN, SLFN12, IKZF4, DCDC2, MRPL34, ERICH3, GPC2, SEMA7A, CD52, MFAP4, IFRD1, TP53I13, TMEM178B, EMILIN2, GSTM1, XDH, FAM20A, RNF157, TENT5A, LAIR1, IGFBP3, SCARA3, TMOD1, STS, DENND5A, DMRT2, CAV1, TCEA3, VPREB1, COMP, RAB31, IFI30, NINJ2, PDE4B, GPR15LG, GJA3, RSPO3, CGB7, MKNK2, GLS2, GJB3, GRIN2B, LRP1B, SEPTIN5, WNT6, MRAP2, ZNF518B, ZAP70, SFRP5, KCNH4, C3orf38, DZIP1L, OSR1, LURAP1L, PLEKHD1, SEMA3G, EFCAB12, GADD45G, EFHC2, CRACDL, KCNJ11, NCKAP1, MYBPH, CCDC178, PIR, MITF, ANK3, PIEZO2, ESAM, CDO1, CYP27C1, NTF3, GSX1, TBC1D8B, BEST3, XAF1, DPY19L2, SLC9A2, ATP13A1, KCNJ8, SLC1A3, ZNF502, AK5, TMEM240, STMN3, TGM6, INHBB, TTC22, ARHGAP6, HOXB5, QPCT, LIMD1, SMARCA1, SCN2B, EPSTI1, PSD4, PDP2, ADCY1, BAIAP2L1, F5, CA7, TMEFF2, LGR5, PPP2R1B, BOC, TRIM36, SEMA3D, GUCY1A2, MYF6, ARGLU1, HECW2, GPRC5A, H2BC6, TPRN, LGALS9, ANXA3, GGT6, DSCAML1, FOCAD, IFI44L, SLC4A4, TOX3, CSPG5, RCN3, PHF24, HAPLN4, CIART, TSPAN12, ATP8B3, GAL3ST3, SNAI2, DLGAP4, DGKG, LVRN, MYL11, FAM131B, ABCC8, ALDH4A1, LRRC4, CYS1, CGNL1, ZNF154, ISM1, IL13RA1, LSM7, RFX6, BLVRA, SALL2, ATP8B1, GRM8, FES, ZNF257, VGLL3, PSTPIP2, SCUBE3, GBP4, NADK, HES5, SP9, ZFP30, IL20RA, SH2D3C, SPTLC3, HORMAD2, PCSK1N, ZNF433, PDGFB, MSX1, CDRT4, SHISA9, PCDHB13, STON2, TLX2, TCEAL3, HPS1, MAP3K15, SOAT2, ANK1, FKBP9, ARHGAP10, ZC3HAV1L, PRDM16, CD3E, IL22RA1, VXN, B3GNT5, FARP2, APOBEC3G, CCDC177, SIX6, KLHL4, NT5E, TAL1, ZBTB16, SMIM45, PABPC4, FAT4, AVPI1, CLIP3, ZNF880, ZNF773, GAREM2, POLE, COL2A1, RIN1, DIPK1B, EPHA7, RELB, GALR3, PTPRZ1, PDE1B, GNG4, PTPRK, DMRTA1, TRPM4, HTRA3, ADCY5, C6orf141, FOXE3, MEGF6, LRRC53, SHISA7, CADPS, DLX5, DCHS2, C1orf115, IP6K2, P2RX1, SLC22A17, HTATIP2, ADRB1, LOC441239, EBF4, NRG2, CD8A, CD151, GRAMD2A, ANGPTL4, ACOT12, TEAD4, TSC22D3, ARSG, SYPL2, SLC46A2, ZNF853, CHN1, CYP26B1, OSBPL10, ZNF292, APOBEC3F, LRFN5, EYA1, KCNN2, GPR88, PHETA2, RIMS4, GAD2, H4C6, SOX13, UNC13D, FCHO1, CEL, PLSCR4, GM2A, PPP1R1B, CLEC14A, ZNF174, ZNF532, UBE2J1, TNIP3, FOXI3, ZNF540, DHRS3, SLC60A1, SLC16A11, HERC5, CCDC120, NUAK1, CTTNBP2, PRR36, FBP1, GPNMB, SYT1, SLC26A8, KCND1, PLXDC2, RUMY1, FLNC, HOXB8, MEIS3, VAMP5, NID2, TBXT, TTC38, TUBB4A, ZNF610, FIBCD1, IQSEC2, LTK, STX11, KLHL34, FBXL7, CD14, GPR18, PLPPR2, MYL3, EOMES, TIE1, PRSS12, GPR150, CFAP300, PCDHB7, NID1, NKAPL, PTPRM, FIGLA, DEPDC7, RAI2, AOX1, IGF2BP2, KANK2, ATP8A2, FSTL5, DGKI, ZNF595, PSD3, TNFRSF11B, SDC2, AKR1B15, PRR5, TSG101, SH3PXD2A, CLEC11A, APOBEC3B, SYTL3, ZNF697, VWC2, PTGR1, ZNF124, NNAT, ELOA2, SYTL1, REEP1, CNTFR, ZNF334, ANGPTL6, HMSD, ST6GALNAC2, TPPP3, GALNT17, TNFRSF8, TTLL6, PSD2, NSMCE3, ADAMTS3, KCNC1, C2CD2, DGKZ, B4GALNT4, HPSE2, CHI3L2, FNDC5, ADAT3, MAP4K5, HBS1L, MAFA, LAMB2, HES3, METTL24, EMILIN3, SLC35F1, CARMIL2, BEGAIN, PC, FRAS1, RAB38, LIPG, RLN2, TMEM158, HTRA4, ENTREP2, GIMAP2, THSD7B, IRGM, C1QTNF5, LRRN1, DHH, ST3GAL4, CACNG4, TMEM200B, UBASH3B, IHH, UBALD2, INPP4B, PCDH17, NACAD, ZNF875, RTN1, STAT4, GALNT6, NUP160, BTBD19, TOP1MT, NPFFR1, IFI44, H2BC21, MX2, AFAP1, KLHL32, L3MBTL1, ZFP37, VWA1, SERPINA11, CTHRC1, ZNF462, HMCN1, MB21D2, C5orf47, POGLUT3, MYO5B, PARD3B, DMRT3, HAPSTR2, LGMN, DLEC1, LPAR1, PITX3, COBL, DISC1, GDF6, TWIST1, PPP2R3A, UCP1, TSPAN2, MC4R, ELOVL4, GLB1L3, RASGRP2, ZNF689, MYMX, LMO1, CD302, ELAVL3, SMPD3, LEFTY2, PRSS35, COL27A1, LOC124906010, CNGB3, ANKRD18B, TPBG, MT1F, RGS4, LDLRAD3, UBE2QL1, MFAP2, TNFSF15, GMPR, GPHRA, SLC16A4, NKAIN3, PCDHGA6, HOXB9, ITM2C, CBR1, C2CD4D, C9, PMAIP1, ZFP2, TRPC3, C6orf132, CYP2R1, NEGR1, LAG3, BCAN, ANKDD1B, MMP7, TFAP2A, APOC1, LARGE2, VWA5A, THNSL1, HLF, DLL1, ZNF329, MT1M, RNF220, GRID2, FGD3, PPM1M, SMTNL2, OGDHL, PCDHGA9, GEM, PLPP4, GPR135, TMEM92, LYPD6, UACA, NINL, MPP3, FGF8, ELL3, SERPINB6, HELZ2, PLEKHA4, DTNA, CRIP3, VWA7, SYT2, LAMC3, NCF2, CDH23, BNC2, PLEKHH2, ITGA9, F13A1, BCAT1, MCTP1, GSC, JAK3, NKX2-3, ZSCAN23, ARFGEF3, UCN, PCDHGB3, ZNF232, CDC42EP4, SCARB1, TRPM6, OR2AK2, LPAR4, NKAIN2, ISG15, CHST9, NAPSA, CTXND1, TRO, TBR1, BMX, ZNF629, PCOLCE2, CRYBA2, HSPB1, MTSS2, MARK1, ZNF492, RNASET2, HS3ST3A1, WIF1, SHISA3, TTC24, MDK, SLC68A1, ALKBH8, THAP10, FNDC10, AQP5, TNFSF14, FAXC, KCTD8, GBP1, CCDC183, NGB, ASB16, PTGER1, CXCL2, SUSD3, ANXA6, PPP1R14A, CLDN11, LIN28B, PSMG4, DOCK6, ARMCX4, OXT, PRELID2, LZTR1, KDELR3, NIPAL4, MACF1, S1PR5, THRB, TNF, PHF19, ANKAR, SLC35G2, L3MBTL4, LOC102725191, OLFML2B, HOXA5, ZNF233, RIPPLY3, CCNI2, ADAM11, SLC7A2, LZTS3, SCN9A, PLEKHG3, GLB1L2, ASAP1, CITED1, SLC10A4, RBMS1, THBS1, PCDH1, FNDC4, PROKR1, TSHZ2, USP44, H3C13, SPATS1, AQP11, ZNF205, TTYH3, NRGN, MYO5C, MECOM, MIOX, MAGI1, HSF4, FTCDNL1, RASGRP4, ATP6V0A1, URI1, CCDC141, ALDOC, MCF2L, ZKSCAN7, IL18, ENPP7, SLC6A17, SLC7A1, TGFA, COL6A1, CFAP91, COL23A1, DOK4, PRXL2C, GIMAP5, SPEF2, CDKL2, COLGALT2, C3AR1, RNF175, HDAC1, TRIM61, RRAD, OSM, NIBAN1, CYP1A1, ARAP3, FAM90A1, SOX9, ANGPT2, RTL8A, GPM6B, TMEM178A, FBLL1, IL15, RBP7, EFNB3, KIAA1671, CTXN3, FBXW4, GLRX, KREMEN1, NCAPD3, ZNF680, PLA2G4A, TCEAL9, NARS1, GIMAP1, BAHCC1, CASR, SERPINE1, CLIC3, RACGAP1, GSX2, MYL9, CDC42BPB, FLNA, LARP6, ALKAL1, GGTA1, TMSB15A, OVOL3, ZNF418, CACNA1G, DOK3, DEAF1, SPP1, BICC1, WASF2, SLC7A8, STUM, ATP4B, DACH1, SLC25A43, GSG1L, STAT5A, TEX19, CENPVL3, KRTAP16-1, MMP25, ANP32B, ACTL8, DYSF, NR2E1, APOL6, CRIP2, PDZD9, PPAN-P2RY11, FOXA3, IRAK3, PCDHB12, PLD4, SEZ6L, CACNA2D2, IGDCC4, SLC16A5, OTP, KRT18, PVRIG, SMIM5, ZSWIM5, CCDC63, QSOX2, ARHGEF28, RMI1, GAB2, IMPACT, VEGFC, PDLIM4, FGFR1, HHIPL1, TMEM130, EID3, NCALD, C20orf96, TMEM185B, TMT1B, CCDC87, GRTP1, MMP14, ANGPTL2, LYPD1, BACE1, MYRIP, RAB17, CASP10, VPS37B, SH3BGRL2, SHISA8, GAP43, GNG8, ECHDC2, SH3GL2, SLC6A20, BHLHE23, KIF5A, TEKT2, PDGFRA, PDE8B, ACTN2, ATP12A, TMEM98, MCPH1, GLT1D1, INA, RNF130, PCDHGB7, SYT5, DAND5, OBSL1, EPHX4, AK1, CDK20, CCDC73, LOC124904411, MET, RFX8, SLURP1, SCX, CBFA2T3, KCNH6, SPOCD1, PILRA, FXYD3, IGSF9, TMEM181, GPR156, IGFBPL1, SHANK3, PPP1R3C, LOX, CKMT2, CLIC6, CTNND2, IGSF3, CERS6, ARMCX2, ETV1, FHDC1, LGI2, PRRG4, GNG13, ADD2, ZNF32, CHST6, SPRY3, SUGP2, ETNPPL, CA8, FHOD3, SHC4, ALPK3, SLFN13, MATN3, EHHADH, B3GALT2, ISYNA1, PITPNM3, COL8A2, SH3BP2, SLC27A6, SPNS3, GATA2, BIN1, IGDCC3, FOXP2, KIF5C, FAM163A, IL2, IL2RB, CAMK2N2, ABLIM3, NPR1, NLGN3, RAB3C, HAAO, BPNT1, MSRB3, RAB33A, EFNA1, PRR18, PARD6G, HBM, PNOC, GPR25, GAPT, SULT1A2, NXPH3, MRGPRX4, GUCY1A1, CPNE7, ZNF285, NCCRP1, OLIG3, EVI2B, RSPH4A, EDA2R, GSC2, RIPPLY2, VPS72, H3C6, CDH4, KLF8, SPINK2, CFAP221, SLAMF1, FBLN5, LPAR5, PRRT4, PGCKA1, LAMB1, RELN, TYW3, CLSTN1, ADORA2B, ALX3, IFITM2, ITM2A, FBLN7, CDHR1, RTP4, HDAC9, PLA2G7, BCOR, SRGN, SLC16A1, ARSD, CD44, SPATA6L, NDRG4, SGMS2, CLMB, CYP26C1, ODAD2, LST1, SLC35D3, C9orf50, HEPACAM2, FECH, CALB2, TLCD2, RNF152, ME3, DLX3, PEX5L, KLRC3, SLC35D2, H2BC18, ANKS1B, PM20D1, AIF1L, PANK1, DIRAS2, PPP2R5D, ZNF789, VWDE, GPX3, POU3F3, RGS6, ZNF444, EPHX3, ADRA1B, VAV1, GALM, PPTC7, CYSRT1, GPR162, TLE6, BMPER, PCDHGB5, C12orf42, GRAP2, MMP24, ECT2L, INAVA, RAD21L1, IFIT3, COMMD7, CCDC85A, DYNLT5, COL1A2, GP1BB, CAP2, SQOR, FLT4, GPAT3, MYBPC2, GRB14, ZNF420, ARID3C, CASZ1, NPAS1, ASMTL, WIPF3, SERPINH1, EN1, GOLM1, NPB, LHX9, ARX, SCN3A, MDFI, ENO1, FSTL1, PTPRE, ZNF223, LRP2, DDO, CDH22, PDZD4, CNTNAP4, SLCO4C1, FCER2, ADARB2, COL6A2, MMP28, P2RY11, KCNA6, WNK4, SLC1A1, CREB5, HSF5, BMAL1, FBLIM1, PKDCC, MATCAP1, HNRNPF, TREML2, ITGA11, TRAM1L1, SLC48A1, SELPLG, PRRX2, SDC4, MFSD2B, IL2RG, ACOT4, FN3K, DENND3, ACAP1, CCDC149, FGF18, TTC27, SGSM3, AKR7A3, RHOD, SMIM3, FERMT1, PKIG, SPINK9, RAET1E, RUNX3, F3, EBF3, SIGIRR, NOTO, WIPF1, ZNF284, P2RY2, SSH3, GAS2L1, SAMD4A, PROK2, DND1, GPR183, TMEM221, LRRC24, TAS1R3, SMC1B, AMER2, UTRN, GXYLT2, GLI2, FERMT2, ZPBP2, IL17C, SLC38A11, PALM3, GPR62, ZDHHC1, SLC9C2, DUSP23, METTL27, SLC25A48, HECA, DDAH1, SLC7A3, SAXO3, CACHD1, SEC11C, GREM2, ADGRD2, RCSD1, SPA17, ETNK2, BMP2, ZAR1, DLG3, ARMH1, LILRA4, CELSR1, NHLRC3, PLCL1, CASP1, EVC2, ST6GALNAC6, PCDHA8, PAPPA, MINAR1, EPHX2, CAVIN1, NKX3-1, WBP2, PTK7, ST8SIA6, ZNF415, TANC1, ADAMTS8, UBXN2A, BCL2L10, PTPN3, SLC49A3, KIRREL1, CACNA2D3, DPYSL5, RGS9, FGF16, PPFIA2, PTPRQ, FIGNL2, POU3F2, HOATZ, NOD1, SGIP1, ZPBP, DLX6, NAIF1, GRIN3B, DIO3, CEP97, GNAI1, SPX, STX1B, KIF7, RBM20, TEX48, ZNF221, UST, ZNF311, ZNF630, PCSK5, FARP1, SV2B, SRC, NRP2, SERP2, CST6, TPM1, GJB6, ZNF74, CXCL3, SLAMF7, RAI14, KIAA1549L, NKAIN1, SLC6A4, GNAL, LCA5, FBXO47, ADGRL1, FAM9B, NCAM2, BCLAF1, KBTBD12, CD300A, UPF2, MERTK, PLAAT4, ATOH1, SRRD, JAM3, CAPN12, FAM110A, USP40, TBX21, ZNF57, LIPC, TOGARAM2, NEDD4L, KCNQ3, TMEM278, SLC16A2, CADM2, DTX3, ADRA2A, IRAG2, TERT, CALHM1, LY9, FAIM2, KCNB2, BANP
